Paper: PMC11696507
Gene lists read by software from the paper's tables and supplementary files (Rummagene). Names were converted to human gene symbols, whatever the organism studied; row order is not kept.

Column: 41598_2024_84254_MOESM2_ESM.xlsx-Table_S1-Table_S1_The_primer_of_mRNAs
Genes (13): MAP3K5, TCF23, TGFB2, DDIT3, RUNX1, GAPDH, HSPB1, BMP6, IL6, LIFR, IL33R, GADD45A, ATF4

Column: 41598_2024_84254_MOESM2_ESM.xlsx-Table_S2-Table_S2_The_DEGs_between_siNC_vs_siRUNX1
Genes (2478): PPFIA4, FAM234B, MKRN2OS, DNER, SASH3, GBP1, DSC2, C19orf18, RIC3, CARD16, HYAL4, SCN2B, SPDYA, CRCT1, ARHGDIB, HAUS6, ARF5, CDK3, DBP, KCNT1, SYTL1, CIITA, DTNA, APOL3, ADAMTS15, LSP1, RAPGEFL1, FAH, PFKFB4, NFYB, SERPINB3, SLC49A3, CTSL, LPIN3, MYCN, NOL4L, AFMID, CYP27A1, FOXP3, RBP5, NDRG3, ZNF594, C2CD4A, GZMM, PIDD1, TRIM22, GNPNAT1, STK11IP, APOLD1, TEX53, GAL3ST4, RUMY1, RHOV, SERPINF1, C1orf210, EXOC3L1, MSN, GADD45G, GALNS, F2R, CCDC183, EAF1, GBP6, S100A9, CCDC62, BHMT, MORN1, C2CD4C, DDX21, CCNH, SLC37A1, RIMS3, RPL28, SRPK3, PON3, MINK1, PCSK6, GRAMD1B, SUSD2, LETMD1, INHBE, METTL1, CLN6, TYMP, PRELID3A, C1S, PCNX4, MINDY3, IFITM5, KLK7, SHMT2, IMPDH2, SLC39A10, TAGAP, FBXO30, EMP1, HOXD1, LBHD2, ADAMTS6, IL17B, BTBD18, TRPV3, FNDC8, AIRIM, ZNF121, NKAIN4, ERICH6, WDR27, SERPINH1, IFIT3, SPNS1, RMI2, OMP, DRC8, FBXO15, MMS22L, ALDH3B2, CAVIN2, MAPK8, SMARCA1, MAGEA8, PADI1, PCDHGC3, GJD3, NNAT, MAP3K5, GTF3C6, CLDN16, GTF2H2, HRCT1, SMIM19, PCSK1N, ANXA9, ENOX1, RP9, SPRR1A, PROS1, KCNRG, F5, CCDC3, WASHC2A, RABEP2, FOXD4L3, ACVR1C, LVRN, KATNAL2, UBE2D4, ZNF462, ULBP2, C11orf86, HSPB8, LY6D, C8orf58, ZMAT1, CKMT2, GOLT1A, ZFP91, ADGRB1, CD226, GPLD1, MTMR10, NSMAF, MVD, IL13RA2, TNC, MFAP5, HINT2, ZNF519, BHMT2, AAMDC, P2RY6, SLC2A5, RNF223, LRRN2, CHAD, MPP4, PPP1R2B, GLMP, SCN2A, TCF7, PHLDB1, ASAP3, MXRA5, GDNF, MZT1, FKTN, CCDC33, AOC1, DNASE1L3, KLF8, CNFN, SCAMP2, HYAL3, ASPN, ABHD3, DMGDH, SAT1, SLC4A11, FZD5, MUC20, MRPL3, RAET1E, FBXO48, OR9G1, NOB1, FAIM, B3GNT7, VAT1, GTF2H3, SDC1, GSTM2, BMI1, SERPINE1, NUTM2A, ASF1B, TRERF1, ZNF580, EIF4EBP1, MX1, CKMT1A, NKX6-3, TMTC1, NPW, ERBB3, NUP153, RNF180, LRRC49, IPO4, GADD45A, CCDC92, SMPD3, NLE1, CLIC4, FASN, CCL26, EVA1C, TSLP, CENPM, DACT1, MYH14, WDR89, ANKLE1, PLEKHS1, ITGA5, VSIG1, CDHR2, LHX6, POLH, TOR4A, DUSP4, OR10A6, FUT2, DHCR7, CDH16, UBE2R2, SCNN1G, NPIPA2, PDHX, TNIP3, GJA9, RBL1, DHX58, PLEKHA7, RUNX1, COLEC11, F3, HES2, TMEM144, TDRKH, ZNF572, CSTB, BTN3A1, MMP16, FBXO2, TNFRSF14, ZNF467, MUCL1, SLC22A1, PTBP3, C10orf143, C12orf76, CHD5, DLC1, TEX15, KCNJ2, SULT1A3, SVEP1, NRG1, MGAT3, RPRD1B, CCNA1, EML6, UCHL3, IFI6, ZNF699, IL2RB, HCAR2, MYC, SYNPO2, KPNA7, CMTM8, BDKRB2, OR1L8, TMEM40, TGM2, CYP2U1, TNFSF13, SULF2, PATL2, SDR9C7, TMEM267, SIRT1, ABCG2, TMEM268, POU2F3, XKR9, CHRNB1, GRAMD2A, AP3M2, PGLYRP2, TTC34, NCCRP1, IL18RAP, CSDC2, DDT, LIPH, MS4A4A, GRN, ALOX12B, TNFRSF11B, ST6GALNAC1, KLF17, NECTIN4, PRIMA1, MIA, JUN, FST, TJP3, SLC47A2, CCDC196, TCIRG1, PRSS23, SPRED3, ACTL8, HMOX1, TGFBR3, SLC6A2, LCN12, BRCA1, ZNF114, TXNDC5, SKA3, DHRS9, ERP27, ZBTB21, FGF11, SOBP, TBC1D2, TNNI2, TRIB3, TNFSF15, PIM3, G0S2, ZCCHC18, ZFAND2A, NIPAL4, HCN4, KLHDC9, TFPI, SYDE2, GINS1, EFCAB8, ST6GALNAC4, CYGB, GNG13, PSG3, CDK7, SPDYE16, PPM1H, CHRAC1, KCNG1, IL9R, RFT1, CAPN3, FRG2B, PSPH, EGFR, SP110, DDIT3, PLA2G4D, B3GNT8, FAT2, FBLN2, GLDN, KCNJ15, CENPL, BBOX1, INSIG1, GNAL, GNS, TPRA1, FRMPD2, PLCB2, DRC11, GGN, SLC9A9, PTPRS, CALR, TBXAS1, ANGPT4, KLHDC8B, PRCD, COLQ, BCAS1, TEAD1, FBLN1, CROT, ANO8, ISLR, TGFB2, BSN, MIA2, RCBTB2, CTTN, SLC7A5, CPXM1, GNG3, MTUS2, CALHM3, ADORA1, RGS4, AJUBA, TNFRSF10D, COL20A1, REC8, CHTOP, KYAT1, C4B, KRTAP1-5, GAS7, EDN1, BRSK1, SYNE1, TINCR, MADCAM1, CCDC85B, AGT, PECAM1, SDK1, CEBPG, DSG3, TGM4, WDR37, DSC1, ACVRL1, MTMR11, ZNF280C, KCNJ1, CD55, IMPA2, PGBDF, ALAD, DGKI, THAP8, STX4, ARF3, ABTB3, OAS1, KLHL33, ATP8A1, CXXC5, ABCC5, RUMY3, FARSB, RTTN, IMPDH1, PNPLA6, DRAP1, PLIN3, SERPINB2, E2F5, CEL, CAPS2, DCAF7, BTBD19, PHYHD1, BTN3A3, LRIT3, CORO7, PRICKLE2, SESN2, MC3R, C18orf54, ACRV1, LYPD6B, DAPP1, BOC, ST6GALNAC2, LRRC8A, PCDHGA2, MATN2, CDH15, GNL3, TENM4, MYT1L, SCPEP1, RIPOR3, ZNF365, THEMIS2, NBPF1, CKMT1B, PARP9, ANO2, TMEM63B, PDK1, LLPH, NPTX1, FAM222B, TSSK3, CSGALNACT1, OAZ2, RGS17, DOCK10, ANO4, VWA3A, C11orf68, FA2H, ZNF749, TREM1, HLF, ZNF423, ZC3H8, GATAD1, PRKG2, PORCN, SRGAP1, PTPRU, STKLD1, NOXO1, CD22, CEACAM8, PYCR3, MAP1LC3A, SLC29A1, RENBP, ADAM22, SDHAF2, TET3, C19orf67, MOSPD1, NLN, SPDYE3, MEFV, HNF1A, COA7, GNAI2, PPP1R14A, ITPKB, ADGRL2, NDRG2, CLDN11, NDUFA2, ZNF836, STAC, TOMM20L, HFM1, KDELR2, ABCC12, TEP1, STOX2, ARPC1B, FAM120AOS, SOD2, HSPA1B, TCHHL1, TMEM71, PKIB, CSGALNACT2, SLC9A1, PHOX2A, TEX30, SLC1A4, CCDC88B, MANSC1, ARMC9, FAS, POLR3D, LAMB2, ANPEP, FBLN5, NACAD, OR4N2, GPX3, RPLP0, RUBCNL, SP7, MESP1, HPX, TENT5B, LIFR, PCDHGC5, TSPAN10, PRKAB2, RPL26, LCE1B, SOX2, TMPRSS13, NEDD1, DRC5, GRK1, APBA1, DLX3, OTOP3, SPATA17, SLITRK6, SERPINA3, SEMA4B, PI15, SH3BP4, OTX1, PLEKHG5, PRKG1, SLC27A3, TMPRSS7, ALG9, DEPP1, MARCO, MND1, DNAH2, NR2F1, IER5L, PAQR8, UPP1, PAX6, NT5C3A, MAT1A, VCP, MXD4, INPP4B, KDM8, GXYLT1, C3orf70, PTP4A2, PCDHGA10, ABCA9, CLCA2, FFAR2, CMC2, TXK, RALGPS1, STAG2, RPH3AL, PRMT3, FUT5, ERI2, CCDC122, INHBC, ZNF714, ZNF670, GBX2, UBE2F, TCF15, TCF12, PTK7, FGD4, CDKL1, GLUD1, MAST1, GLP2R, MRGPRF, STYXL1, AQP1, GM2A, C16orf86, PCSK9, FNDC11, HTR3A, SLCO6A1, AP5Z1, PLCD1, DNAJC17, MMP1, HGS, ZNF800, NGF, CFAP61, CHAMP1, TRHDE, DTD1, THEM6, ADRB1, CBS, CHKB, WDR81, LRRC45, GNG7, ARL14EPL, PDE2A, LYPD5, PGPEP1, ANKRD35, MMP19, SLC30A1, RASL10A, BIRC7, FAM86B1, ATP2B2, CISH, SRPX2, TP53INP1, SCCPDH, DBI, ALPK3, SLCO5A1, STRA6, IGFBP4, SCN9A, ACTL6B, CLDN6, ANKRD65, ADAMTS2, C5orf63, ALDH1A3, CLASP2, HDAC4, RIOK1, RHD, SERPINE2, PDGFRA, CSPG4, RRM2B, FFAR1, TMEM170A, MICAL1, ATP9A, CDC45, FBXO43, ULBP1, NEUROD2, BBC3, PIK3IP1, IL1A, IFI44, DNAJC25, POLR1E, EFR3B, RPRD1A, CYP2C8, RPP14, XAF1, LBX2, P3H2, FLOT1, SLC38A4, RHOB, COL12A1, CLHC1, PYCR1, MEMO1, GIPR, DIRAS1, CHST4, USP30, ELMO3, USP18, LRRC17, ACAA1, PLA2G15, RSL24D1, UBA7, RLN2, CARD11, GPD1, TM4SF19, OPN5, ETS1, PRR3, RNF212B, CENPS-CORT, SIRPB1, CCDC198, CACNA1G, KLK1, FAT3, USP2, NRSN2, SHROOM2, UTP14C, POF1B, GFRA3, SRRT, CHST6, ZP1, CNBD2, SETBP1, GATA6, C6, CNOT12, GCOM1, IL22RA1, BTBD8, PTGER1, ARVCF, GRAMD2B, CTNNBIP1, ZBTB40, IRAK2, MLLT1, GRM1, PAMR1, CIRBP, PPM1B, GNAZ, KRCC1, SELENOM, SAMSN1, CSPG5, DYNLT4, CEBPE, PCDHB10, TAS2R5, SLC2A10, KIAA1755, MUC4, SPRR3, SHISAL1, LSS, PDZD2, PPP1R15A, SACK1F, ALKBH2, CPAMD8, PRB3, DUSP10, RNF38, PCTP, PRSS22, MEOX1, ADPRM, VEGFD, PLCXD2, GAS1, SLC2A2, CYP27C1, MT-ATP8, ANKFN1, RAB23, C12orf60, EID3, LIMS4, PEX2, BAIAP3, SECTM1, FCRLA, TTLL3, RHCG, TNFSF10, ST14, MYO16, FBXO17, C22orf15, TMEM216, NPIPB4, PLAC8, ADAT3, HSH2D, C9orf43, SH3TC1, ARHGEF6, UCP3, HLA-DPB1, CPQ, PCDHB14, LGALS9, CFAP70, PCDHGB7, APOE, TBC1D3G, STC2, LIMD1, CDC42BPG, COL9A2, NEFL, SLC39A5, CORO1B, FHOD1, MINDY1, TBC1D10C, GJA1, FREM3, APOL2, GTF2IRD2, HSPA8, MOSMO, TBC1D16, RND1, BCS1L, ZFAND5, COL8A1, NADSYN1, BMP4, PLA2G2F, SMPD1, ARMH4, PNLIPRP3, SFXN3, ZFP14, RGS14, RBBP8NL, MPV17L, B3GNT4, ZMYND12, SLC16A9, APLF, SHISA8, PCYOX1L, OPA3, PJVK, OSBPL6, VRTN, NT5C, DDX59, EIF1, BEST1, GPR78, ANOS1, PITPNB, TACSTD2, TRIM46, SULT1E1, P2RY11, HRH2, MAG, STRIP2, TTC39A, AZU1, WFS1, TMEM151A, STAG3, AIF1L, RPL3, MYD88, EEF1B2, USP35, ANKRD22, RTN4RL1, ZC3H12C, SMIM45, RAB3A, NOX5, MISO1, SPOCK1, NOBOX, MYO7B, B3GALT9, P2RX5, ATP8B3, FPGT-TNNI3K, CHSY3, ALOX5, PLA2G6, SHC3, CSF1R, PYY, ITPRID1, SPRR2D, MAN1A1, RHBG, LCE1E, FCHSD1, MVP, UBE2W, INAFM2, SPACA4, PLXNA4, ZNRF1, CPNE5, KRT83, LRRC8E, EREG, SEC14L2, LST1, CETP, SLC2A12, TSPAN2, EGFL8, MAFF, RAMP1, ZBTB7B, SLC17A9, PIP4P2, PNO1, TIMM17A, KCNMA1, PLK3, MAST3, TMEM52, VWA1, CHAC1, FGFR3, NHLH2, FAM229B, DCLK2, CXCL17, DDR1, SKA1, PCDHGA9, OAS3, CMPK2, SUPT3H, USP37, CA9, CEP295NL, SLC38A7, TRIM34, CBY1, SLC4A8, UROC1, CCL20, SLC39A2, CENPO, HOXB9, DTX4, RASSF8, AKR1C3, ZDHHC11B, MUC6, RNF212, AMOT, MAPK8IP3, SORCS3, OLFML2B, NFASC, CD6, ILDR2, CLDN2, METTL22, F2, LRRC8B, PHGDH, ART3, FAM216A, NANOS1, ERC2, ENKUR, IL20RB, MAP2K6, CAPN8, CENPS, CSF1, PLPPR5, FBP1, TGM5, GCNT3, S100A7, ARSI, FOXP2, SPARC, CEP162, CPA4, FOXN1, LHX3, ST6GALNAC5, MAFA, DCLK1, SGSH, GGACT, MLXIPL, HELZ2, FXYD6, LYPD3, UGT1A7, FZD9, PROSER1, PIANP, CLN3, LONRF2, CASTOR2, SLFN5, TATDN1, NPAS3, MARS2, IRX6, CXCR3, FXYD3, INHBA, FAM86B2, PBX1, SLC30A9, APOL1, HSPB6, RNF122, LZTS3, ARPC4, SNAI3, NPL, FRMD4A, CCM2L, ATG2A, CDC14A, UTS2B, MSH4, SFMBT2, HSFX3, CXCL3, TBC1D5, GOLGA8F, ZNF146, MATCAP1, PELI3, ZBTB7A, PDE4A, PRUNE2, MAML3, ZFP57, FAM241A, C11orf65, TMOD1, SLC12A4, SLC6A6, SMTNL1, C9orf152, TMEM229B, ACADM, TRAPPC6B, STAT3, TMEM132B, GSN, CTSD, MORN4, MYH9, PLSCR4, CORO2B, ZC3H12A, MYH15, CDK11A, NR5A1, TMPRSS9, PDK3, WNK2, AP1S1, PHLDA1, TES, FTCDNL1, TM2D3, TRIM55, LILRA6, PPP1R9A, CHAF1B, KHDRBS3, LTB, CD274, SSC4D, NAT1, EPS8L1, SERTAD2, KRT86, AGTPBP1, EHD2, ZNF804B, CTSA, CHAC2, LRRC66, NXT1, PIP4K2A, CCDC134, EFCAB12, ERN1, TMCC2, MTMR7, PCBD2, NDUFS4, CALB2, FBXL8, TERT, IL36R, ZNF541, IGSF5, ARHGAP25, GRAMD1C, THNSL1, DONSON, CDC42EP1, TMEM167B, MAD2L1, DEGS2, SFXN2, IL18R1, TNFSF18, CST6, CDCA5, EPS8L2, LIAS, RNF225, PCDHGB2, ESPN, ESCO2, PBXIP1, IL24, EN1, NINJ1, LMTK3, HSPB1, KCMF1, PTGES3L, AIM2, MTX3, CYREN, OR2B6, TREML2, ABCA1, IFITM1, MGAM, MACROD2, ZBTB7C, NAT10, HPD, CABP1, LRP1, SLIT1, SYNGR4, IL1R2, SLC26A9, ADH4, CC2D1A, CD8A, IL6R, B3GALT2, CLIP2, ANKRD63, BCAT2, KLK8, WDR36, ARHGAP29, COL16A1, TNFRSF9, PCLO, IL11, TEK, SLC38A5, CXCL11, IGFBPL1, PTP4A1, SCNN1B, BDNF, FKBP1B, FRY, TAGLN, EGR2, BTD, TMEM253, PUS10, FBN1, BBS10, ZNF837, ZNF724, KANK3, PDGFB, TBC1D10A, TEX14, TECPR1, EIF5A2, PCLAF, CASP10, ITGA10, IFITM10, CRYAB, SNN, KBTBD12, TBL1X, ITGB6, LRRC25, TCF23, GPR135, C4orf46, NPFFR1, FGL2, NARS2, ZNF239, ZNF341, BOLA2B, CHP2, IL21R, PRRG1, AXIN2, RFC3, EXD1, PTGS2, FAM167A, LIN7C, PMEL, ERRFI1, DNAAF8, TG, DNAJC5G, PPCDC, DNAL4, ATF3, NPAS1, CFB, C11orf98, NCF2, SYNGR1, ZNF14, B3GNT3, NCR3LG1, CNGB1, MYADML2, SSBP3, IFFO1, OSTM1, OXNAD1, PLB1, ALKBH3, EVPL, DLEC1, SREBF1, SLC7A11, SSTR2, PKP1, ADAMTS14, ADGRV1, SUSD6, BTG1, B3GLCT, COPZ1, GRHL3, OAF, STAT4, POP1, IFRD1, PRSS1, S100P, CNRIP1, OPHN1, CMSS1, CRISPLD2, PLXND1, IFNE, ABCA7, RNF227, VTN, SARDH, ARID3A, FNIP2, SERPINB4, QTRT2, TNF, TOMM34, GAST, GLYATL1B, SMCO4, GPX2, IL12RB1, C4BPB, MAP3K6, CEACAM6, MSRB2, SELENOF, COL18A1, PCDHB15, GRHL1, ERAS, PFN4, S100A7A, CBY3, SP140, PRAP1, TJP1, SGMS1, MAPK15, RAD54B, ADPRH, UBE2V2, SOX10, IFI44L, PIGX, SLC15A3, SLC10A5, B3GALT5, EPHB3, AQP3, IFIT1, IL17REL, PRDM1, TM4SF1, DIRAS3, PELI2, GJC3, KLHL15, FNDC5, PLEKHD1, GON7, CD96, PLA2G3, IGFN1, MCM10, TIGD7, CKLF-CMTM1, DUT, GPR84, IL1RAP, STARD5, EIF4A2, SFTPD, KIAA0513, PTP4A3, CNBP, MISFA, PEX11G, LDHB, CCDC69, PRR15L, ABL2, CRYM, ERICH2, DNASE1L2, HSPA1L, PIAS3, DTYMK, HTR6, RBFOX1, RDH12, VTCN1, NSUN7, LMCD1, TMPRSS4, TSPAN15, MCCC2, PLXNB3, DTNBP1, DGKB, PDZK1IP1, DIXDC1, CNTFR, DNAH8, PSG8, CRX, SLC17A5, TMEM121, FAM131C, SSC5D, LIMCH1, PLD1, SNX21, NHLRC4, DNAJC28, NEURL3, RAB27B, FLG, FOXO4, CATSPERQ, CCR3, DUSP18, ARSB, CNN2, HOXD13, GBP2, PRIM1, RAD9B, DGKA, ALOX5AP, PRKACB, MEP1A, RIPK2, DDIAS, C4orf17, AFF3, ERG, ATP7B, ZNF132, ERMP1, TFB2M, HK2, WBP2, SLC7A2, DENND1C, NFXL1, ASS1, CCT6B, KNDC1, MOCOS, HID1, RRAD, JADE2, PCED1A, TNFRSF13C, SCG5, LRRN4, EHBP1L1, UAP1L1, CYTH4, COL19A1, SMC1B, AHDC1, CD177, LRRC4, ZDHHC19, CES3, TUBA3D, GPHA2, VWA3B, BCL2A1, LRTM3, PUDP, BHLHE41, CLEC7A, DKKL1, RUMY4, GPR45, HAUS4, C1QTNF9B, RHBDF1, EIF4EBP3, LIMK1, PNMA6A, FOSL1, EPGN, PTAFR, ZNF695, SLC27A1, MIOS, ERFE, AEBP1, MROH8, CLCA4, TRIM62, ACY3, MYLK, EFNA5, GNG4, NR1H2, NECTIN1, SEMA5B, PRELID3B, ATP6V0D2, DDX43, DAW1, MYO15A, GREB1, PANX2, AMOTL2, CNTF, PSAT1, RAB11FIP4, DEFB4A, RIN2, ANKRD23, MAPK6, RWDD2B, ARL4A, VKORC1, MAN2B2, COMMD9, IKZF3, C1R, SLC22A11, CLCN4, CLCN5, TRIM54, DTL, PLIN4, NYNRIN, PLCH2, ARHGEF4, KIF12, PAPLN, GPR137B, TRANK1, PUM3, TUBE1, DHCR24, C1QTNF2, ERLIN1, MMP14, SIGLEC15, HK1, TAPBPL, COX7A2L, GJA4, LGALS7B, ORAI3, GRAP, TMC7, BEGAIN, KLHL12, PIP5K1A, CHIC2, ASPA, RPL39L, ESR2, DHRS7B, PPT2, VANGL1, TGIF2, PPIL6, SACK1C, NLRP7, SFTPB, IL12RB2, ECM1, CRELD2, MMP15, ELAVL3, FHDC1, IFT122, RAET1G, ASPHD1, TENM2, MRPS24, MED12, TLR3, ILDR1, PLEKHB1, INKA1, ARHGAP26, FLNC, AS3MT, SNX15, CGN, RPL22L1, TMEM116, KLHL26, SLC30A6, GBP3, ROPN1L, STEAP3, CHADL, LMO4, RNF39, TP73, TGFBR2, ISG20, NOTCH1, PSTPIP1, S100A12, FGF17, ISYNA1, GJB5, RPF2, SLC6A13, C1QL1, TPP1, LYZL2, KCNG2, CPT1B, BAG3, TNFSF9, C17orf107, SOCS1, SSBP2, ZNF385C, KIAA0930, PLA2R1, ORC6, IL17RA, PCDH7, VWA5A, RASGRP4, DESI2, SNX11, CATSPERH, ADAM19, ST3GAL5, MROH6, RBP3, C5AR1, TMEM220, BMF, E2F1, TMEM53, TTC5, TBC1D4, SAMD10, SOHLH2, TSPAN9, PHF21B, MAK16, CFAP73, C9, CAT, RDH10, CRTAC1, HSPA6, YPEL2, SFXN5, SMIM11, SIRPG, CPZ, WNT5A, PHOSPHO2, VPS37B, SLC2A3, PDLIM2, TMEM45A, ODC1, NOTCH3, IL17RE, SLC67A1, MMP3, RRM2, IQCE, EFCAB14, PHLDA3, ACSL1, POPDC2, IL4I1, ARK2C, EPHA1, SLC7A9, ASNS, CPEB1, CARNS1, MVK, SLC5A2, HTR1D, A4GALT, CPA5, RAB7B, CARD6, NEDD4L, ONECUT1, HIBCH, COA1, TMIE, CCL3, TRAM2, HYPK, BIRC3, DQX1, CLDN15, CHGB, DIRAS2, TTC6, PDGFC, MYO18A, HKDC1, LDLR, FBXO5, ABCB4, KLF15, PIK3R3, ADRA1B, PCDHGA3, RBAK-RBAKDN, TMEM92, TUBB3, TRPM6, CLDN3, RPL18, MAGED1, LZTS2, ZFAND1, MTHFD2, RAD51, NEFM, GBP4, SLC3A2, VAMP8, FABP2, PCDHGA1, KBTBD8, KIRREL3, CCIN, MAP1LC3B, KLRG1, RAB4B, PCDHB12, ARHGAP30, FAM221A, MAP7D2, IL33R, STAT2, ZNF385A, ACSM1, NIFK, FRMPD1, TSEN15, FAM78A, COL1A1, RBM20, LPAR5, MYCL, RPP25L, RPS12, KIF26B, ZG16, AK7, RNF125, FGF12, ARHGAP11B, CCRL2, IGFL3, GNG12, SCIN, S1PR5, LRRC3, TRIM21, SLC7A1, FSCN3, FAM151B, KLK5, SEMA3F, ASB18, MSX1, LIPM, KCNC1, TXLNB, RNF43, HYAL2, FAM110D, FUT4, VCAN, CCDC169, DYSF, SLC28A3, DNAH10, CXCL2, IFIT2, S100A8, CACFD1, SLC22A23, NFE2, MNX1, P2RY2, KY, OARD1, SLC16A6, RHPN1, GTPBP2, ZNF668, DYRK1B, IL7, UBIAD1, HSD11B1, ARHGAP6, ABCA12, JAGN1, STARD13, SPRY3, PLPP4, FCMR, PCDHB9, CARD14, RSAD2, SMARCD2, GLUD2, CTH, VSTM1, RGS3, PPL, FYB1, SYCE2, BCAT1, CTCFL, SPMIP1, CRYBA2, TNS4, EPHB6, MPIG6B, GPR153, KCP, ZNF750, SARNP, GOT1, SPDEF, MAF, TMEM89, ACER2, SGK1, NAV3, ADAD2, SRGAP3, POLR3G, BRSK2, IVL, TRIB2, RNASEL, AZIN1, PML, SPIB, DKK1, RLIG1, LMNA, CARD19, HMGCS1, MCF2L, ANKRD31, TREX2, THRB, PIGN, PADI3, CENPK, PIP5KL1, AREG, C20orf202, ALLC, SCN1B, THRA, SYT8, TBX6, CRKL, UAP1, LEPR, TMEM63A, IL36B, PLA1A, RIMBP3, BOLA1, FAM237B, POU3F1, ZNF19, KLHDC1, TSPOAP1, MGAT4B, PALM3, NLRP6, CCDC171, MFAP3L, PLXNB1, GFPT2, PRDM10, FMO4, SPRR2A, PHTF1, QDPR, ZNF717, DPP3, HOOK2, ACBD7, RAD51AP1, FAM171A2, MMP8, AUTS2, COL28A1, BACE1, LPIN1, LAPTM5, PLD6, GOLGA8T, RRBP1, ASB1, HOMER3, PTPN22, DPM2, ACOX3, UBA1, SEZ6L, ZMAT3, VWA2, KLK6, STEAP2, GSDMC, PIGA, CDK18, CGB7, PINK1, NOG, SINHCAF, SLIT2, SNRNP27, SLC22A14, GRIN3A, TAS2R10, PCDHGA6, NR1H3, KLHL35, AMACR, ARNT2, SYNM, CIMAP2, KRT81, EEF1AKMT2, INAVA, MAPK8IP2, EGFLAM, FDFT1, GGT6, GDPD5, KCNQ5, JMJD7, P2RX6, ACSBG2, RABEPK, BLNK, WNT7A, ANK1, PRR30, IRS1, CFAP300, EDC4, BTN3A2, SPRR2F, PRXL2A, PDE6D, PYROXD1, KCNH3, PATE4, CEBPD, ZNF844, GCKR, RSL1D1, NACC2, ART1, KRT33B, CREB5, PGLYRP4, ABCC9, CEACAM1, ACTR1B, HBB, OGFOD2, PHLDB2, TXNDC2, PLXNC1, DPF3, LRG1, TOGARAM2, PLEKHH1, HOXC4, SNAI2, TCEA1, CNN1, EXO1, HERC3, PLEKHA4, MAP1B, CALCB, VPS37D, CLIP1, GPR143, CD86, TOP3B, TAC4, FILIP1L, PLPP3, RDH5, COX8C, HEATR4, SPRR1B, C19orf38, GOLGA8G, IDO1, TLR5, INPP5D, MAP3K7CL, BEX2, TCEA3, SH2D3C, LIPK, PLK4, ALG1L2, SDCBP2, KLHDC7A, SLC5A4, SCD5, CALML6, MCTP1, SLC26A4, PLXNB2, ZCCHC24, KIAA0319, IL27RA, ADM, DLX2, XRCC3, TLR1, EEF1AKMT4, GPBAR1, MIX23, OVCH1, ITGAM, HCAR3, GLIS3, FADS1, PPP1R1B, SCD, EPN3, DUSP3, RGS12, ADAMTS12, NUDT7, PGAM4, CRIP3, RFESD, MPP7, PI16, PSG2, RCSD1, CDH26, MOV10L1, MTHFD2L, NT5E, TICRR, EGR4, BAP1, TMCC3, PLCD4, SPIN3, PTGR3, MGST2, NWD1, SF3B3, ECM2, ZSWIM4, GCK, NKD1, PLEKHG1, TMEM178A, VASH1, RGS16, EPHX4, PCDHGA4, KRT80, ACTN2, PCDHB7, MYLK2, TEKT2, ANKRD1, PAWR, PGLYRP3, PRSS3, RPL10A, PMF1-BGLAP, AMBP, TK1, ZNF469, TMOD2, TXNRD1, NEGR1, SAA2, LUZP1, RGS6, PER2, TRIM44, TJP2, TIMP2, SERPINB13, TRAF1, HSD17B11, PCDHB11, PRR15, SNAPC1, IGFL4, FAM53A, PLA2G4E, PABPC1L, THBS1, WRN, ISOC1, MMP24OS, NHS, COLGALT2, CACNA1D, SLC25A30, MPZL2, KIF4B, TMEM232, WHRN, HAS1, PGGHG, CBL, ARL2BP, ITPR1, RNF41, TAF4B, ARAP1, LMO1, ABLIM2, WDR87, APOBEC3F, MYH10, NLRC5, APOBEC3H, TXNIP, BEST3, DMC1, NFIL3, SERINC5, DSEL, PYHIN1, CRYBG2, C5, CAPN14, TLR6, GSG1L, THNSL2, DOK3, ETV7, MTRR, ABCA3, HSPA1A, ROGDI, KRABD1, PDXP, FBXL3, FRMD3, SLC12A7, TTC22, NR0B2, ZBTB10, NRCAM, CYP24A1, MSANTD3-TMEFF1, LGI4, SDR16C5, OAS2, DERL3, FANCB, CCNB1IP1, PLEKHH2, ADAM12, TAF6L, TMEM121B, OPRL1, EXOSC5, ENPEP, SCP2, WNT6, FGF8, KLRK1, IRF9, RGL1, VSTM2L, WNT4, ZNF219, COX10, MMP11, B4GAT1, GPNMB, BRCA2, NAGPA, SLC8A1, XPOT, PGCKA1, TMEM231, RHPN2, TRADD, PRPH, HOMER1, CASP1, ZMAT5, PLXDC1, MYBL1, HGFAC, RGPD6, YY2, GSDMA, FAM107B, HTR3D, FAM78B, ELAC1, PAPPA, RELL2, GPR35, CFAP57, PRR22, ACACB, TCN1, AXL, TMBIM1, GABPB2, RBM24, NCF4, CCDC194, ZAN, TAS2R31, C1QTNF6, MLKL, PROM2, HLA-DRB1, XRCC2, HDAC11, PLBD1, SOWAHB, RPS28, ATP8A2, WASHC2C, NDUFAF4, TPTEP2-CSNK1E, HSPA4L, CRISP3, RAB43, IGSF3, ESRRB, TMC5, LIPA, TMEM42, NMNAT1, DOCK3, DHODH, WFIKKN1, SMIM10L2A, SNX24, NES, PCK2, ARPP19, AOC2, BMPR1B, ZNHIT6, GOLGA6B, SNPH, LRRC57, SH3BGR, A2ML1, MT-ND5, MACROD1, MN1, CD70, DAG1, IL6, WSB2, VAV3, USP25, GDAP1L1, TIMP4, IGFBP3, CDKL3, SMIM23, ADAMTS1, HFE, CAPNS2, HMSD, UNG, MYO1G, PLCB1, LCN2, SFMBT1, WBP2NL, FBXO36, PRKAA2, ACTMAP, CAMKK1, ALOX12, SESN1, RAB33A, LPCAT1, BCO2, KCNN4, ZNF501, FAM24B, GPRC5C, KRT78, TIMM9, RILP, ATP13A2, RAB40A, FCGR2A, PNKD, CCDC121, HAS3, CASTOR1, TNFSF13B, ERAP2, PI3, ORC2, NBEAL2, PTPN9, FGF21, PNPLA4, PCSK1, BICRAL, BTN2A2, CD53, CNST, ABCA2, GOLGA2, CKLF, ZP4, BMP6, LHFPL5, RUMY2, ATF4, WNT2B, SRGN, CLSTN3, LARGE2, ANXA2, GPT2, MINDY4B, TXNL4B, SLC13A3, NOCT, ABHD11, DHRS11, SEMA6B, OLFML2A, NR5A2, KIF21A, MYEOV, PKMYT1, GSTO2, HACD1, SUOX, TMEM130, PDZD7, DENND2C, FAP, SMARCD3, KIF21B, DOK1, GMIP, SCARF1, CLYBL, AHNAK2, UBQLNL, AMZ1, MYO7A, SLC1A5, CHI3L2, UBE2S, USP6, BORCS8-MEF2B, MUC19, CMKLR2, CYFIP2, HNRNPC, GALNT2, ADGRF3, NCF1, PTPRE, KIAA1217, PARL, ZSCAN5A, C1orf232, CHPF2, PHOSPHO1, CCDC200, GBA1, ANKRD55, TRIM36, CYP4F12, MAP3K8, CYP20A1, ZNF792, MX2, DISC1, SLC23A3, GNB4, B4GALT6, MTPN, SPACA6, MAJIN, SPANXN5, VPS18, IL1B, BCO1, DPP6, GIMAP2, ZNF709, TRPM4, WDR3, XKRX, LHX1, CLEC2B, ZWINT, ZNF569, ZFHX4, KRT79, COXFA4L3, DPH5, CAPN5, LZTS1, NOTCH4, KLF18, CTNNAL1, NME6, SLC44A4, LLGL2, MAN1C1, MAP3K12, TRPV2, SLC26A6, BICDL1, PODXL, NAPSA, C3orf80, HSF2BP
